Source: Rummagene, which extracts columns of genes from supplementary tables. Genes are given as human symbols even where the study used another organism, and not in the table's order.

Genes (1305): LLGL1, ENO1, EIF2AK2, CAV1, KLC1, POLR2C, SRRM2, LUC7L2, CD55, ILF3, AP3S1, ACTR1A, TUBB6, PALLD, MCM5, LARS1, HGS, OPA1, SEPTIN7, STRN, PARP1, DYNC1LI2, SPTLC2, DLG1, KARS1, PAWR, SF3B1, DSC1, PRKAA1, CAST, CALD1, SEC23IP, NASP, MYO6, ASCC2, NCLN, ASH2L, RPS7, PPIL4, B2M, PC, DHX36, COG8, CARM1, GNAI3, DPM1, NIPSNAP1, DPYSL2, CAMK2D, TIMM50, UNC45A, SNTB2, PUF60, PSMA1, TMED10, EIF4E, VARS1, CACYBP, FXR1, PRDX3, TECR, RPL14, DYNLT1, FARSA, DNAJC7, GNAS, TNPO1, MRPS2, MAN2A1, GART, STAT1, SLC3A2, SF3A3, MBOAT7, HSPH1, DNPEP, RRM1, PSMB5, H4C1, TAGLN2, TK1, ATP1A1, RPS27, DUT, HACD3, EXOC4, MTREX, SMTN, COG7, SLC25A13, SNRPD3, AP2A1, AP1G1, NIFK, TUBGCP2, CSDE1, CNOT3, SEC23B, PAPSS1, TMPO, EXOSC4, MGST3, NAP1L4, RANBP2, POLR2H, PLIN3, HADHA, STAU1, DAPK3, NCAPG, RPS14, CSTA, ARL1, EIF3A, COPS3, MAVS, RAB1B, CD109, RHOC, CAPZA1, LSM14A, AFAP1L1, GATAD2A, EXOSC6, CHERP, PPP1CC, RPLP2, RANGAP1, CCT4, SVIL, PRPF19, NUP62, SCFD1, ILF2, STOML2, PRMT5, PSMD2, NAP1L1, DNAJA3, ACBD3, SSBP1, RRP1, COPA, DDX17, FTSJ3, ZNRD2, MSN, RPS11, U2AF2, KDM1A, RPL32, NONO, PDLIM5, SF3B3, CAD, NCAPH, RRM2, PRRC1, PPP1R18, NUFIP2, PRDX6, KIFC1, HSPA8, SLC35E1, NUCLEOLIN, PFN1, PHLDB2, SAFB, CBX5, TSG101, NFKB1, FAR1, SRP68, STOM, S100A10, IGF2BP3, PTPN14, NOP56, RPS15A, AFDN, COLGALT1, PSMD11, IARS1, LRRFIP2, COPB1, RBM8A, EIF4A3, LMNB1, ROCK1, SRRM1, USP7, PLK1, HSPB1, EIF3F, CNOT1, RPS27L, CNOT9, TRA2A, SNAP23, TOP1, VIM, SLC25A10, IDH2, CRKL, RPL27A, RPL29, GPRC5A, PPP6C, SLC16A1, RPS23, EEF1B2, KIF3B, ACTN1, RAI14, PNN, MAGED2, U2AF1, FAM91A1, RPL18, RPL26, EIF3I, SIPA1L1, CLTB, MACROH2A1, NUP133, SRSF11, REPS1, RACK1, ATXN2L, CCDC6, NIBAN1, LACTB, DDB1, KIF23, PSME3, CAVIN3, SCD, TMF1, DHX9, SURF4, PLCD3, DAB1, NEDD4L, GANAB, ITGA5, PIK3R4, CCNT1, MCCC1, LOX, SRSF4, TRIM28, SH3BP4, CAPN1, TRA2B, DHCR7, COG1, RPS3A, PTPN1, UCHL1, RPS19, CAPZA2, ITCH, EBNA1BP2, GIT1, H3-7, MAP7D1, PYCR2, TNS3, SRRT, GOLGA2, RPL7A, LYAR, SPATS2, PGK1, PSMC4, H1-0, RALB, FLNB, USP10, MME, CORO2B, RPL23A, LRCH3, CCT2, PLEKHA7, ABCE1, TFG, CAV2, TBL2, RPS3, RGS19, IGF2BP2, UACA, SSB, RAB5C, CTCFL, STUB1, NOP2, RPN2, CNN3, RAN, KLC2, AP1B1, MYO18A, WDR26, SPCS3, ATP5PO, CDC27, TWF2, GOLIM4, SEC13, TMEM160, HACD2, H1-5, FAF2, SNW1, SLC2A1, HSP90AA1, TMEM43, SLC25A1, RRP12, CLDN11, ZFR, ATP6V0D1, NUP93, SRPRB, FIP1L1, YTHDF1, VCL, RPL11, PSMD1, NUP107, EIF4G1, EXOC3, PXDN, PKM, DST, EIF3J, PIK3C3, SF3B4, HK1, SEC24C, YME1L1, RPL3, NOL6, OGT, DARS1, ADAR, LPP, RPL9, FLOT2, NFKB2, TMCO1, RPAP3, LDHA, AHCY, RPL26L1, VPS35, LMAN1, CFL1, CDC20, AIP, DDX41, MCM7, SRGAP1, EXOSC2, NEK9, ALDOC, MOV10, RPS4X, ADD3, INA, NFIC, HNRNPA3, EIF2S1, GTF3C5, SF3A1, MTA2, FLNA, ARHGEF2, PYGB, SLC25A24, PSMD3, ALDH18A1, TP53BP1, LARP4B, FNDC3B, AIMP1, COPG2, RBM28, TJP1, RALY, ARGLU1, ARCN1, TXNRD1, KEAP1, PRDX1, SERPINB12, GLIPR2, ZC3H15, MYH14, SHMT2, DSG1, PLS3, HMGA1, PRDX4, HLA-B, EIF3G, RPL35A, RPA1, ARHGAP29, MAP4, RPL18A, GSR, SPTAN1, DNAJC13, LCN1, SRSF1, TJAP1, DAG1, OCLN, EPB41L2, LMNB2, XRCC6, HNRNPAB, TUBB, WDR1, RPL7L1, FUBP3, RFC4, CNOT12, ANKRD40, CPNE3, SLFN11, NOL9, MTCL2, RBBP7, DSP, USP11, PFKL, AHSA1, SKA1, EIF3B, PPP2R2A, PSMC6, THEM6, TM9SF2, CHMP4B, RPS4Y1, EEF2, TARS1, GYS1, TM9SF4, GNA11, XRN2, FILIP1L, PELO, DHX30, NOSIP, ARHGEF17, RBM17, LRRFIP1, CCAR2, TMED9, CLIP1, SLC25A4, GRWD1, UBA1, ZBTB24, ATP6V0C, LPCAT1, KIF11, AP3B1, SMNDC1, ARPC1B, MYEF2, TLK2, SCRIB, AP2B1, CCT3, TBC1D5, MYOF, RPS20, NPM1, CAPZB, CALCOCO2, TUBB3, DERL1, GJA1, ACTL6A, SLC35B2, LDHB, SLC30A5, PCNA, CNOT10, CACNA2D1, SEPTIN10, FKBP15, PLEC, SMARCA5, TUBB4B, USP5, UHRF1, SNRPD2, GMPS, NOP53, SLC25A5, SCAMP3, NUDC, MRPS5, KIAA2013, EIF3K, TSLIG3A, NUP98, VPS28, CDC5L, MAGED1, SDHA, GFPT1, RTRAF, PHB1, TMED2, MEPCE, GALNT1, PPP1CA, FABP5, PPM1G, GATAD2B, ATP5MG, DOCK7, EEF1G, POLR2E, EPS15L1, ANLN, LIMCH1, ATP5F1B, ABCD3, SART3, AAAS, MTCH2, SPATS2L, FAU, CCT5, PRKDC, P4HA1, ETHE1, CCT6A, LZTS2, SLC25A11, CBX3, DDX50, NUP50, YWHAH, RPL24, USO1, MIF, TRIM25, PSMA6, MATR3, GORASP2, SEC31A, DNAJB6, RPL8, SEC16A, PPIA, SRSF3, TOMM40, BUB3, RPS9, SRSF9, NUDT21, YBX3, ARPC3, S100A8, SERPINH1, TKT, SMCHD1, NDC80, RTN4, AARS1, CNOT7, RANBP9, DDX18, KPNA3, PURA, NT5E, CEP131, DBN1, HSD17B10, RSL1D1, SUN2, PDHB, CTNNA1, ESYT1, PFKP, RPL22, CIT, KIF5B, LGALS7, ANXA6, SLC1A5, VAC14, EEF1D, CLPX, CDH2, ASPH, YWHAE, VDAC1, HSD17B12, RCN2, ALDOA, AFAP1, RPL19, MYADM, RTN1, RAB10, PLOD2, GNB4, COPG1, TMOD3, SBSN, MCM6, LBR, SNRPA, SMC2, DYNC1LI1, LGALS3, EIF3D, AHNAK, SRPRA, PRKCA, ATP2C1, RPL12, HNRNPK, VDAC3, GTPBP4, IQGAP1, AIFM1, GNL3, STAM2, MYH10, PCBP1, TCOF1, LMAN2, PHF6, SNRPD1, CCT7, RPS17, MPRIP, KHDRBS1, SSR4, DDX24, CTNNB1, H1-1, RPS6, CAND1, RHOA, ACADVL, COPB2, CTTN, PEAK1, TPRN, SPTBN1, RPS12, PPP2R1A, SEC24B, RPS5, STT3A, PSMD4, NOP58, DRG1, SKP1, NUSAP1, ANPEP, CLTC, GEMIN5, ARF6, SYNPO, VAPB, SRSF10, FAM120A, GRSF1, ANKRD13A, RPL37A, TPX2, YBX1, TMEM165, CORO1C, PLOD1, KHSRP, EGFR, DNAJA2, RAB14, CSE1L, CDC42, TPM2, PRPF8, PALM2AKAP2, RAB8A, TMEM11, SNAP29, DDX20, COG5, EFR3A, STAM, SRSF7, CEP170, PXN, RFC1, GOPC, SRP9, LIMA1, PRKAG1, RBM25, SKIC8, PSMD14, ESYT2, IPO5, MCMBP, TRAPPC3, ABI1, DCTN4, DDX5, WASF2, RPS15, ARF4, TOM1, HSP90B1, RUVBL1, S100A6, KANK2, PRRC2C, HDLBP, H1-2, STAT3, DLST, FMR1, RHOG, GEMIN4, RPS18, PDIA6, RPL10, TXLNG, SPC24, IKBKG, WDR6, CNOT2, PSMC2, GLB1, NUP155, KDELR1, PDLIM4, DKC1, TAF15, CNP, CUX1, AP2M1, MT-CO2, BMP2K, HNRNPU, YWHAG, COPE, GIGYF2, SAP18, CALCOCO1, LARP7, TUBGCP3, IMPDH2, LUZP1, PDIA3, SFPQ, RPN1, KIF14, ADD1, FASN, PRKAR2A, PCYT1A, NUMB, P4HB, NAT10, TMOD2, EPHA2, KRR1, CORO1B, HCFC1, ATL3, PPP1CB, NCBP2, UGP2, CFL2, AGO2, CAVIN1, RPL23, RPL6, CGN, MFGE8, MYL12B, ERLIN2, MAGT1, SLC25A3, BASP1, ELAVL1, TCP1, RBM14, PSIP1, ERGIC3, NCKAP1, PABPN1, SLC25A6, SLC16A3, BCLAF1, PLRG1, FLOT1, RP2, RCN1, GPD2, DDX23, WRNIP1, CTNND1, RAB18, PRPF40A, DCTN2, COPS2, ERGIC1, MYH9, DCAF7, TM9SF3, RPL10A, ARHGDIA, TPM3, MAPRE1, LUC7L3, STX5, CNN2, SSRP1, UTRN, LGALS1, PCMT1, CSTF1, LRPPRC, EIF4B, TMOD1, RER1, TBC1D15, PRMT1, RPL34, MSH2, PABPC4, ABLIM3, GLYR1, PSMD6, MYL6, WDR11, EDC4, ZC3H18, STT3B, CEP97, RPL38, SEC24A, MTA1, COPS4, GOLGA5, WDR5, OSBPL9, RELA, FKBP8, HSP90AB1, CSTB, GPX4, HDGF, RPL35, SUMO1, EHD2, DNAJA1, RCC2, U2SURP, PEX14, DBNL, RAB3B, ACTR3, NCAPD2, PSMD7, MGST1, ACTR2, HSPA5, SPCS2, MYO1C, CDC42BPB, SMC3, RRAS2, SRSF5, RRAS, DDX1, ATP5F1C, GOLGA3, SMC4, HLTF, EIF6, CPSF6, SND1, TXLNA, HNRNPR, RAB1A, ACSL4, PAF1, TBK1, CLTA, MCCC2, NSUN2, RBBP4, COG2, ITGA3, CALR, PTBP1, EHD1, OSBPL8, HDAC2, RAE1, MYL9, ACTB, ZYX, MRE11, EEA1, PPP1R9B, TSPO, SEC23A, DNAJB11, THY1, RPL28, SPART, SCD5, KDELR2, ERBIN, POLDIP2, CAMK2G, NSF, AP3M1, AP1M1, SIPA1L3, EIF3E, FEN1, SFXN3, RAB7A, EIF3H, RPS2, DHX15, COPS7A, RPL15, TXNDC5, TOP2A, GBE1, SQSTM1, LMO7, RARS1, ATP5F1A, CANX, CIP2A, RAD50, ABCF2, MYBBP1A, PDLIM1, SUN1, NUP153, YWHAB, PSMD13, VPS16, GALNT2, MCM3, RPL31, ATAD3A, FLNC, XPO1, MYL6B, SACK1D, MYO5A, KIF2A, SMARCC2, S100A9, VAPA, PPP1R12A, HNRNPA0, SEC61B, SPAG9, DCTN3, LMNA, PABPC1, HNRNPL, TRIOBP, TBL1XR1, EXOSC7, SLC39A7, DNM2, ITPRID2, LGALS8, ACLY, EFTUD2, GRB2, NHERF2, KIAA1217, YWHAQ, MCM4, KPNB1, SRSF2, PKP4, EIF5B, ZC3HAV1, CCAR1, CDSN, ATXN2, MAT2A, MYLK, CAP1, ANXA1, ELOC, DDX27, HNRNPH1, BRIX1, XRCC5, YWHAZ, ACAD9, ATP2A2, NUMA1, RACGAP1, ARMC8, VDAC2, RTF2, MTCH1, VBP1, DPYSL3, ITGB1, SMARCE1, RNH1, TACC1, SRSF6, PRPF6, TSR1, RBMS2, NACA, CPSF7, JUP, SFXN1, HEXIM1, SAMM50, RPL27, FADS1, DDX21, RBM3, AAK1, KCTD12, SNRNP200, PDCD6IP, FADS2, HNRNPH3, RPSA, PSMC3, LARP1, SMC1A, ATP6V0A1, EHD4, RAB34, IGF2BP1, AP3D1, YIPF4, PFN2, SIPA1, CAPRIN1, PSMA3, AURKB, KIF2C, PDLIM7, CLINT1, TSN, SERPINB2, GNG12, MRPS22, ABHD12, MARCKS, LYZ, HACL2, LAS1L, CSNK2A2, SMARCD2, SF3B2, GNAI2, NUP88, CAVIN2, G3BP2, BAG2, SRP14, CALU, PHB2, OSBP, HADHB, G3BP1, ABCF1, FLII, CHCHD3, ACACA, HNRNPDL, PRDX2, HSPA4, SNRNP70, ALYREF, PPP1R12C, COG6, GPS1, FUS, CLIC4, EWSR1, GPX1, RPS25, HSPA9, STRN4, OTUD4, H1-10, LYN, KPNA2, PDXDC1, SETD4, MKI67, RUVBL2, IMMT, POLR2B, EXOSC10, PSMC1, RBM39, EIF2S2, RPL21, MRPS18B, STRN3, GSN, VCP, STAU2, C1QBP, DIAPH1, WDHD1, KPNA1, THRAP3, LGALS3BP, AXL, RPL7, HPRT1, HNRNPUL1, RPS13, DDX6, HP1BP3, EIF3L, ATP6V1A, TRIP13, RPS8, ELOB, EPRS1, ERLIN1, FHL2, SEC24D, CD2AP, TPM4, NCBP1, UPF1, KNSTRN, S100A7, GAPDH, SEPTIN11, AP2S1, PHGDH, NCEH1, POP1, INF2, DYNC1H1, DAB2, MAP1B, TUFM, GID8, SERPINB3, RPL5, ERH, EIF3M, ACTN4, CTPS1, MAP7D3, CORO2A, APIP, HSPD1, SRP72, ACOT9, HMMR, FBL, NF2, PSMC5, TRIP6, RFC2, DLAT, ZNF207, RELB, PRKAR1A, PGAM5, TOLLIP, KIF4A, SYNCRIP, CMAS, RAB13, AIMP2, SEC22B, STRAP, TJP2, PICALM, PRC1, VPS26A, RPL36, MTHFD1, CKAP4, EML4, EMD, MYO1B, HIP1, AZGP1, SRPK1, CTSB, KTN1, NEXN, HNRNPF, YTHDF2, AP2A2, PML, TPI1, RAB32, LRCH2, TOM1L2, ACIN1, PCCA, CSRP2, DDOST, TWF1, SMARCA4, DYNC1I2, CCT8, PCCB, LASP1, VASP, FXR2, GPHN, COPS5, RECQL, CD44, AURKA, RPL4, RPS24, SHKBP1, PSMD12, RPL30, GPX8, CSRP1, RUFY1, ATP2B1, RRBP1, H1-3, EZR, SMARCB1, RTCB, RPP30, G6PD, CDC37, HNRNPM, ACSL3, MYO1E, RNPS1, HAUS6, LSM12, RPL13, HNRNPH2, UGDH, SEPTIN9, MVP, LIMD1, JAK1, PGRMC1, TXN, ARHGAP11A, HNRNPC, PAICS, TPM1, CEP55, ARPC2, HNRNPA2B1, KIRREL1, TP53, FARP1, PNPLA6, SH3GL1, UQCRC2, SERBP1, ROCK2, KRT18, ATP6V1B2, TARDBP, DCD, HDAC1, HLA-A, HNRNPD, PRPS1, SPTLC1, GOLGB1, ARHGEF7, PIP, PBRM1
Column: mmc2.xlsx-Proximome_full-Unnamed_3
Caption: See also Figure S6 and **Tables S1**  Table S1. List of proteins identified in the GRASP55-APEX2 and GFP-APEX2 proximome analyses, related to Figure 4

Genes (108): SPART, TAGLN2, UCHL1, RPL7L1, TOM1, TOLLIP, CNN3, MAN2A1, ITCH, C1QBP, PYCR2, U2SURP, ATP2B1, DDX27, PCCA, STT3B, RCN1, MPRIP, EZR, LMNB2, KEAP1, TM9SF2, U2AF2, AXL, CORO2A, PLOD1, LGALS3, MAGED2, RPL32, CAPZB, PDCD6IP, DAB2, P4HA1, STUB1, AAK1, TJAP1, ITGA5, LRRFIP2, PPP1R9B, NOP53, TCOF1, ANKRD13A, NIFK, PALLD, GOLIM4, PPP1CC, KIF3B, ITGA3, TPM1, CORO2B, TWF1, MCCC1, TMOD1, TOM1L2, GLB1, TBL2, PSMD12, VCL, ITGB1, DST, PPP1R12C, DBN1, FLII, SSRP1, ATP6V0A1, SCAMP3, HMGA1, ARPC3, TM9SF4, SIPA1L3, NEDD4L, SND1, ERLIN2, HSPB1, CD55, ANXA1, MYADM, TSPO, CDC42, NIBAN1, ABCE1, CHMP4B, LPP, EPB41L2, ARF6, SQSTM1, CLINT1, DBNL, RRP1, PRDX3, B2M, DLG1, LGALS7, PDLIM5, CAPZA1, CGN, TBC1D5, ARPC1B, EPHA2, TWF2, CPNE3, SYNPO, DDX18, HLA-A, ACBD3, NEXN, MFGE8, PFN1
Column: mmc2.xlsx-Filtered_Rapa-Unnamed_3
Caption: See also Figure S6 and **Tables S1**  Table S1. List of proteins identified in the GRASP55-APEX2 and GFP-APEX2 proximome analyses, related to Figure 4

Genes (102): SAMM50, GOLGA5, ROCK2, COG5, GOLGA2, COPG1, TM9SF3, GPHN, COPG2, ATP6V1A, DNAJC7, EML4, SEC23B, ERGIC1, FADS2, GEMIN4, GLIPR2, NCAPH, RPS5, CSE1L, CHCHD3, ARCN1, SCD, NCKAP1, GOPC, PRRC1, PHB1, PLK1, EPRS1, COPB1, ZBTB24, COG7, CKAP4, WDR11, LMAN2, KTN1, UQCRC2, DDX20, TMED2, STOML2, OSBP, EXOC4, PHB2, PIK3C3, STX5, AAAS, TMEM165, FABP5, ATP6V0D1, PRKAR2A, USO1, ATAD3A, COPB2, SEC31A, TIMM50, XPO1, EIF4E, DYNC1LI1, SEC16A, DLAT, LMAN1, ATP6V0C, FKBP15, FADS1, TSLIG3A, TMEM43, ATP5F1A, SEC23A, SEC23IP, LPCAT1, RRM2, SLC25A5, SACK1D, ATP5F1C, KIAA2013, HACD3, SUMO1, ATP5F1B, RANGAP1, CEP131, ELOB, NUP62, HADHB, SCFD1, CCT4, NCAPD2, GOLGB1, COPE, TMF1, RPS4Y1, NCAPG, COPA, EEF1B2, SCD5, SEC24D, PPP2R1A, DNM2, SNRNP70, SEC13, KIF11, TMED10, COG1
Column: mmc2.xlsx-Filtered_DMSO-Unnamed_3; mmc3.xlsx-Protein_list-Unnamed_3
Caption: See also Figure S6 and **Tables S1**  Table S1. List of proteins identified in the GRASP55-APEX2 and GFP-APEX2 proximome analyses, related to Figure 4

Genes (107): NIBAN1, EZR, ARF6, P4HA1, TAGLN2, MYADM, ITGA3, SSRP1, CAPZA1, CGN, PALLD, CAPZB, CNN3, CORO2A, ARPC3, ACBD3, TCOF1, TPM1, TJAP1, PPP1R9B, B2M, ITGB1, SIPA1L3, DBN1, U2AF2, LGALS7, NIFK, PPP1R12C, DDX27, SPART, HLA-A, LGALS3, TSPO, ERLIN2, SQSTM1, TMOD1, DBNL, CLINT1, MAN2A1, GLB1, PDCD6IP, PYCR2, CDC42, ITGA5, MFGE8, LRRFIP2, TBC1D5, TM9SF4, ITCH, DDX18, PFN1, EPHA2, AAK1, TWF1, MCCC1, ABCE1, SYNPO, RPL7L1, PLOD1, TOM1, EPB41L2, TOLLIP, GOLIM4, HSPB1, PPP1CC, TM9SF2, TBL2, LPP, VCL, ATP2B1, SND1, TOM1L2, RRP1, ARPC1B, LMNB2, HMGA1, FLII, RCN1, STT3B, DST, CPNE3, ANKRD13A, PCCA, MAGED2, KIF3B, DLG1, CD55, PSMD12, RPL32, C1QBP, U2SURP, PDLIM5, CHMP4B, SCAMP3, NOP53, ATP6V0A1, ANXA1, TWF2, KEAP1, NEDD4L, AXL, CORO2B, NEXN, UCHL1, DAB2, PRDX3, STUB1
Column: mmc4.xlsx-Protein_list-Unnamed_3
Caption: See also Figure S6 and Tables S1, S2, and **S3**  Table S3. List of proteins used for the GO analysis and associated GO terms from the GRASP55-APEX2 proximome analysis in Rapamycin-treated cells, related to Figure 4

Genes (112): SND1, ITCH, TBL2, DBNL, TCOF1, ANXA1, TBC1D5, MCCC1, CAPZA1, MPRIP, ACBD3, LRRFIP2, LMNB2, RPL32, TWF2, CAPZB, TSPO, ERLIN2, TOLLIP, EPHA2, DDX27, LPP, PDLIM5, HSPB1, PPP1R9B, SQSTM1, CHMP4B, HMGA1, UCHL1, DST, CNN3, PPP1R12C, VCL, ATP5MF, PFN1, IFITM3, PRDX3, MAGED2, STT3B, TM9SF4, P4HA1, NIFK, NEDD4L, U2AF2, C1QBP, CDC42, ITGB1, PCCA, CD55, ITGA5, DAB2, ARPC1B, FLII, AAK1, PYCR2, SCAMP3, STUB1, PSMD12, DDX18, RAB2A, MFGE8, TMOD1, PALLD, CPNE3, PDCD6IP, SPART, NOP53, GOLIM4, ATP6V0A1, ITGA3, MAN2A1, TOM1L2, ATP2B1, LGALS7, SIPA1L3, DBN1, TAGLN2, RCN1, MYADM, U2SURP, CLINT1, ARF6, KEAP1, KIF3B, CORO2B, SYNPO, CGN, TJAP1, CORO2A, ABCE1, EIF5A, TM9SF2, NEXN, RPL7L1, RRP1, HLA-A, TWF1, B2M, PPP1CC, ANKRD13A, AXL, SSRP1, GLB1, LGALS3, ARPC3, TOM1, PLOD1, EZR, EPB41L2, NIBAN1, DLG1, TPM1
Column: mmc4.xlsx-Protein_list-Unnamed_4

Genes (1475): HNRNPR, BANF1, PDCD6IP, NUDC, S100A13, RAB2A, CYCS, CLN5, LMNB2, EXOSC7, PABPN1, LAMC1, GSS, UFD1, UFC1, GALNT5, VASN, DST, SSBP1, KPNA4, AKR7A2, PTX3, CHMP4A, NAA50, AARS1, PDGFRB, LAMP1, GLA, TPD52L2, TCP1, SELENBP1, PXN, CALCOCO2, CASP3, GET3, TPM1, WARS1, PRKACA, DOCK7, DNAJC3, CCN2, LAYN, PLOD1, EIF3A, WFS1, ERO1A, HIF1AN, RUVBL1, PSMB1, SHC1, CLSTN1, SERPING1, ARFGAP1, ARL1, PDXK, PSMD10, IGBP1, DCD, COL7A1, UBA2, DYNC1I2, SMS, GPC6, TPT1, EEF1B2, MAPK14, OGA, ENG, PIN4, EIF2B1, CCNA2, LGMN, NIBAN2, CALD1, RNF25, SDC1, EXTL2, WDR1, P4HA2, ASPH, TPP1, SAE1, EXOSC2, SORT1, COL5A2, ELOC, ARHGDIA, RPN2, CD44, MSLN, TACC3, ENPP2, TOR1B, SDC4, HSP90B1, ADAMTSL1, PSMB3, ERBIN, TCEA1, JUP, NEK9, HSPA13, AP2A1, EPS8, FDX1, HSP90AA1, RPL10A, CSRP1, PAK2, MYG1, SF3B4, ECE1, RAI14, RMDN1, DUSP3, TAOK1, CHMP4B, CAPN2, PSMD1, ZYX, SNRPA, SNX1, FBLN5, GGCT, STMN1, CCT2, DPCD, UGP2, DHPS, C1S, NPC2, PSMB2, USP5, DDX42, CPZ, SEC24D, TACC1, GYG1, CTSB, NIBAN1, CFDP1, SNX2, DBI, SMPD1, DLST, PLXNB2, DSP, ACYP1, ZPR1, NUDT3, MANBA, CAPZB, AP3M1, EIF2S2, VCL, EFNA5, ASCC1, PPP1CC, PSMA6, CPA4, SEC23A, ACTR1A, COPS5, STC2, CPD, FLNC, NUDCD2, PTPRF, DRAP1, TXNRD1, SFPQ, GOT1, RANGAP1, NAXE, CDC42EP4, DRG1, EEA1, AGRN, PAICS, KHDRBS1, PITPNB, HNRNPDL, TIMP1, DDAH1, PBDC1, CHD4, CTSA, BRK1, EIF2S1, UBE2K, ADAM9, UBXN1, LMNB1, PPP1R18, SRRM2, TPX2, MCM3, MOB4, HPRT1, MTRF1, SRP54, RAN, CAPZA2, MB21D2, GNB1, RPS2, DBNL, ZFR, TPM3, B4GALT4, TXNDC5, EIF4A1, PPME1, CDV3, C1R, TIMP2, AK1, MAN2A1, PCOLCE2, TAF7, ADAMTS1, CST3, NARS1, USP14, KIF23, BPNT1, EIF5, CLIC1, TJP2, APEH, PCNP, COPG1, RNMT, S100A10, PDIA4, SH3BGRL, RRM2, POLR2H, GBA1, PCDHGC3, TMED4, IK, S100A11, OAF, PGLS, EWSR1, PAM, RAD23A, ZNF207, MAN1B1, MCM2, CALCOCO1, UFM1, PPIL1, CPOX, DENR, GRB2, CZIB, FLYWCH2, SMNDC1, HPCAL1, CHRDL1, CLASP1, S100A16, PRMT5, CCDC50, SNRPC, SF3B2, PGD, OAT, HSPD1, NEU1, DCPS, SF3B3, PNP, CDH13, IGFBP6, SUMO3, PPIF, PLCH1, NUDT21, SERPINF1, FTO, GLG1, FLNA, WBP2, CAND1, HAT1, AK2, RBM8A, UBE2V1, PCYT2, HDGF, AHNAK, MYH9, NMT1, DR1, GRPEL1, PDCD10, RHOA, TRAP1, AP2A2, AP1G1, CALR, DNAJA1, ATP5IF1, TGFB2, RELN, GAS6, TTC9C, PSMD6, ARPIN, SMARCC2, MMP19, PSME1, EFEMP2, ENSA, XPO1, FDPS, DNASE2, QSOX2, HLA-B, ITGB1, CNN3, EZR, AP2B1, ATF6B, ADM, CCDC80, ANP32B, SERPINH1, RPA1, NRDC, PAMR1, CAPZA1, ARCN1, SLIT2, PCOLCE, GOT2, GPC1, UCHL3, LRRFIP1, CCT8, PSMD3, TNPO1, BTF3, BCCIP, TMX3, H4C1, IQGAP1, PFDN1, AP2M1, NUP50, HNRNPAB, YTHDF3, NUCLEOLIN, ERH, SMAP1, NPEPPS, PSG11, GOLPH3, STIP1, OSBP, ARPC5, EEF1G, ARL3, COTL1, VPS35, SAFB, EIF3J, TBL1XR1, CLIP1, SLAIN2, MMP14, TTC1, TGFBR3, PSMA7, PPP1R14B, COX5A, ARPC1B, CCT6A, SAMD9L, ADD3, PSMA2, OGFOD1, SNW1, TGFB1, MCM4, RBBP7, SPARC, SNX12, DCBLD2, CMBL, EXT1, PDLIM1, TXNL1, GSN, HLA-C, COPB1, ADAM10, YWHAQ, KARS1, IGFBP3, DNM1L, COL4A1, MXRA8, CCT4, SERPINA1, CDC37, RUVBL2, CDH4, CALU, SCPEP1, GOLGA5, COL3A1, ADSS2, PTPRJ, DCTN1, SCG2, SEMA3F, PPP1CA, PEBP1, TARS1, TXNDC17, GLOD4, EIF3I, RNH1, NAE1, PSMD8, PDIA3, OTUB1, SLU7, QDPR, RCC2, B2M, SUMO1, CD109, WDHD1, SUB1, IDS, ESYT1, CAPNS1, CHID1, DHX9, FLNB, INPP1, CLEC3B, BTF3L4, UBA1, NRP1, HEXIM1, STX8, THBS2, WDR12, IPO7, DPYSL2, HSPE1, CADM1, UBE3A, GRN, TCERG1, UBE2D2, DNAJC9, S100A9, SERBP1, SEMA3C, GPI, CDC42, APP, LGALS1, PSG4, PFN2, PCMT1, VCAN, UGDH, ERAP1, RMDN3, FBN2, CFL2, GPS1, SGSH, SERPINB6, LGALS3BP, DIDO1, CBX3, BCAP31, CBL, UROD, EHD1, REXO2, TFPI, UBE2M, TENM3, MATN2, PLD3, RCN2, CAP1, UPF1, S100A8, MAT2A, GNPNAT1, PDCL3, GMFB, OS9, PSPH, PEPD, LONP1, PLA2G15, MATN3, GLRX5, ERC1, GNG12, PRRC1, PSMB7, NPLOC4, NECTIN2, TWF2, VIM, SRA1, UTRN, IDE, SBDS, GSR, PRDX5, FKBP4, CCDC6, GREM1, RP2, PTPRG, MYLK, XRCC6, PROS1, RAB7A, LIPA, ADISSP, RNPEP, SUGT1, LDLR, LMO7, BUB3, PSAT1, MAGED1, RRBP1, CUL2, PLOD3, UAP1, AKR1A1, COL12A1, TMOD3, TIMM13, GOLM2, HMGB3, STAM2, PLIN3, C1QBP, COPS3, PLAU, CPE, BCLAF1, GALNT10, LMAN2, DYNLL1, PSMB5, PDXP, OXR1, PTPN11, WDR82, ARPC2, STXBP1, ITM2B, IKBKG, PPIH, RBMX, MPRIP, HEXB, ARIH1, EDIL3, GLB1, TMF1, RSU1, SGCE, SCP2, CASK, PPP1R12A, FRAS1, RRM1, PFDN6, PFDN5, EFNB1, UBE2S, MTPN, FAM3C, VPS29, GLO1, YWHAE, CIAO1, PKM, PCSK9, RPRD1B, USO1, ATP1B3, SLC3A2, CRIM1, IL7R, NANS, TAGLN, PGK1, S100A6, COX16, NECTIN1, HNRNPK, GM2A, CLTB, ACBD3, STAM, MYL6, DPYSL3, ABHD14B, KPNA1, TRHDE, DDX6, HNRNPA3, TP53I3, CRELD1, EPHB2, CAPN1, TUBB4B, CLINT1, DAP, ALDOA, CDKN2A, COL6A2, DSG1, PRPSAP2, OLA1, MORF4L2, PHPT1, IST1, UBE2G1, VAMP7, TLN2, ERP44, NUCB1, EIF5B, HLA-A, ADI1, SFN, IL6ST, TXN, HYPK, CTSC, UBAP2L, GSPT1, PRNP, DAG1, PGM1, PRDX6, RND3, SRPX2, NRP2, HAPLN3, ALCAM, MMP1, ACAT2, PPP5C, IGFBP4, TMPO, SDF4, PREP, LOXL2, PRDX3, PFDN2, AIFM1, PLS3, SERPINE2, FAF1, TAX1BP3, ETFB, MXRA7, STRN3, GALNT7, PPP2R5D, EIF4G1, DUT, RACK1, COPZ1, CRYZ, SPTAN1, CAB39, FGFRL1, SRP14, EXOSC9, SEC13, ILF3, P3H1, LAMB2, NT5C2, XPNPEP1, ATXN2L, ACTB, HNRNPD, GMPS, RPS3, ADD1, NUCKS1, CTSD, AAMDC, GABARAP, CSPG4, NRGN, C11orf68, NEDD8, GNPTG, NEGR1, ACO2, DPP3, ACTR2, PSMG3, CBFB, TXNDC16, DKK3, SERPINB7, PSMD5, FBN1, DCBLD1, YWHAG, RAB5C, SPAG9, XRCC5, COA4, IPO5, PITHD1, DLD, EIF3G, ALYREF, ANGPTL2, CSTF3, CD33, TGFBI, ILF2, NUDCD1, DDAH2, CORO1C, CANT1, PKP1, AASDHPPT, ITFG1, PSMB4, XYLT2, CDH2, CS, MGAT5, TERF2IP, PSMD9, ERP29, YTHDF2, ARSA, PHGDH, SNRNP200, PLBD2, PDE6D, BCHE, FERMT2, PALM2AKAP2, IRF2BP2, PSMA3, COPS4, SERPINE1, HAGH, HNRNPA2B1, CEMIP, COPS6, AIDA, ATP6AP2, G3BP1, TBCB, GSTO1, CDK2, SRPX, ITGA6, ANXA6, GNPDA1, PARVA, IARS1, FST, FUS, PSME3, ANXA5, YWHAZ, PPP1R7, RTN4, ATP6AP1, LAMB1, LTA4H, RPL19, DSTN, ATP6V1E1, THUMPD1, GSK3A, PRDX1, GIGYF2, TXNDC9, ECI1, UGGT1, CBX1, LIG1, GTF2F1, PUF60, HNRNPL, TNFRSF10B, PSME2, GTF2B, ENO1, TMEM132A, SERPINB12, NIT2, DHX15, TPR, GATD3, RNASE4, CFH, PACSIN2, TFG, CAVIN1, SMPDL3A, CDK17, C3, SQSTM1, PPCS, CBR3, SRM, DNAJB4, THOP1, SKP1, GOLIM4, PPA1, SIL1, ENAH, TOP2A, RNASET2, ELOB, LMNA, MANF, AKR1B1, CLTA, ATIC, HNRNPF, PFN1, CARS1, CUL1, CCT3, CSTF1, HSPA6, CHMP3, LRRFIP2, RPN1, IGFBP5, BPNT2, EIF3B, TFRC, EEF2, TWSG1, PRDX2, LAMA1, RCN3, MKI67, HDGFL2, SSRP1, COPE, FN1, PPP2CA, QSOX1, G3BP2, STRAP, RALA, COL1A1, TLN1, CYRIB, ABI3BP, TWF1, UBE2V2, SERPINI1, PFDN4, EFNB2, GXYLT1, LMAN1, MFGE8, EIF2A, EIF6, DDX5, PAFAH1B3, MDH1, PXDN, DBN1, LSM2, PIN1, SF3A3, ANXA1, TSLIG3A, NRBP1, ACTL6A, PTK2, BZW2, PRRC2C, FEN1, PGRMC1, HSPB1, KAZALD1, GDI1, PTK7, WDR43, SBSN, HSPA4, MGAT1, DNPEP, KHSRP, HSP90AB1, PDGFC, NUP43, PRKAR1A, CBR1, HCFC1, INHBA, FUCA2, MAPK1IP1L, IDH1, NPTX1, ETF1, TRIR, VTI1B, BAIAP2, WDR19, U2AF2, COL4A5, SLC1A5, CCBE1, P4HA1, COPA, LSM6, EIF4H, PRPF19, STAG2, UBE2A, VPS26B, YAP1, SWAP70, UBR4, NNMT, STC1, PITPNA, LAMA4, DDX1, CRTAP, PTBP1, EIF3H, CTSZ, PARP1, FAM114A1, SEZ6L2, GNS, FSTL1, DCN, ROR1, DKK1, MAPRE1, BCAM, VAT1, NUFIP2, NID2, EIF3L, PAFAH1B1, XYLT1, CBX5, B4GAT1, CD99L2, EPS15L1, SMOC1, ENO2, MIF, LRP1, PDLIM7, GABARAPL2, ZC3H4, HEBP1, IGFBP7, VCP, POT1, NUDCD3, PCBP2, PROCR, EIF3E, JPT1, CHAF1B, TIPRL, SSB, CANX, EIF3M, PDRG1, PRMT1, PSAP, CUTA, SMC1A, RGMB, KTN1, UBQLN1, EEF1D, IFT25, AHNAK2, PSME3IP1, PCDH10, SF3B6, PLOD2, RARS1, PRPF40A, OSMR, PDAP1, BDNF, SRI, TSNAX, PAIP1, AHCY, HSPA8, SPART, ACOT7, LOX, CPED1, ASAH1, GRHPR, VBP1, FSCN1, COL1A2, LTBP3, HARS1, RDX, B3GAT3, SGTA, ARPP19, ARHGAP1, CHST14, RANBP3, IL11, FARSB, FTH1, NAP1L1, DLG1, CHST12, ACTN1, CSE1L, GOLGB1, MACF1, B4GALT1, PPP1R10, HSBP1, PSMC3, COL8A1, TAGLN2, FBLN7, ANP32A, EHD2, RAB6A, CHMP2A, ECM1, CHMP1B, SF3A2, COL5A1, HGS, MCTS1, FXR1, GALNS, YKT6, API5, DPY30, CCT5, NAP1L4, PARK7, NCK1, CUL4B, MCFD2, GAPDH, ADH5, FAT1, TUBB, FUBP1, ATP1A1, UBQLN2, TP53BP1, UBE2B, USP15, CMPK1, PRKAR2A, DDX24, IL24, LDHA, HNRNPC, PDCD5, PPIB, GOLM1, ADPRS, CA9, IL1RAP, GGH, ISOC1, KIAA0319L, SEMA4B, CDH6, PTRHD1, VLDLR, MGAT2, SRGAP1, ACLY, NT5E, CTNNA1, PDCD6, CTNNB1, FKBP10, LTBP1, RANBP1, NUDT9, EIF4A3, PVR, LASP1, PDGFRL, LRP11, GTF2F2, NUCB2, PSMD11, UBE2L3, ADK, ADAM19, IMPDH2, HNRNPA0, LAMA5, ACTR3, MCMBP, CFL1, ATP5F1B, VEGFC, LYPLA1, DNAJB11, GBP1, VPS26A, IGF2R, CNN2, NASP, ZNF622, CSTB, MAPK1, CCDC124, SARNP, CKAP5, NEXN, NEO1, SUCO, LOXL1, S100A7, CHMP1A, ATXN10, PDIA6, ETFA, EPHA4, IPO9, PSMB6, HSPA9, APLP2, RBBP4, NUTF2, TCOF1, PCNA, ENY2, SF3B1, NACA, MASP1, LAMP2, BTD, GANAB, KIF5B, UBE2O, CCN1, ACO1, RALB, EPRS1, GBE1, ACTN4, EGFR, PNPO, ESD, GALNT2, PPA2, ACP1, AIP, MDH2, HYOU1, ALDOC, NUDT5, IL6, PDLIM4, SERPINB2, RAP1GDS1, SF3A1, UBE2R2, PSG1, ALDH7A1, GOSR1, CAST, RBBP6, SMU1, EIF4E, TSN, ARHGAP29, AP1B1, PSMA4, SPTBN1, DNAJB9, FAM114A2, CAPRIN1, PPIC, PPIA, LGALS3, GLTP, PSMA5, NHERF1, RPAP3, CPPED1, RAB14, GTF2I, PAPOLA, CTBS, DDX17, CTTN, TK1, YWHAH, HMBS, METRNL, EXT2, MAP7D1, PSMA1, WNK1, KLC1, SDCBP, CCT7, FLRT2, DNAJB1, CLIC4, PTGR1, DYNC1LI2, PRKCSH, PPT1, DDB1, BROX, CTSL, UXS1, DDX39B, TXNDC12, DCTD, EFEMP1, EPS15, TRIM28, LDHB, SEMA3A, LRRC59, COL6A3, YBX3, CLTC, SEMA7A, ATF6, FAM50A, MMP2, CFB, PTPRS, TJP1, VAPB, MINPP1, PGAM1, EFTUD2, PLRG1, ATP6V1C1, DNAJB12, ARPC4, EIF3F, NDRG3, PSPC1, CHORDC1, STAU1, SEC22B, BMP1, NME1, PMM2, CFAP20, DCPH1, IDI1, YWHAB, TPM2, TPM4, MAP4, SFRP1, COL6A1, VASP, RPL5, SEMA5A, CGGBP1, AK3, ELAVL1, GALNT1, FTL, MSN, MET, LZIC, VEGFA, RCN1, NAMPT, DNAJC8, P4HB, G6PD, LIMA1, AXL, PLEC, HSPBP1, ACAP1, MAT2B, AHSA1, MICB, ARPC3, TNC, COPS2, EIF4B, SEC31A, ATOX1, CDK4, B3GNT2, PLAT, LIMCH1, HEBP2, MVP, UBXN7, ERLEC1, HSPH1, PSMG2, ANTXR1, PCBP1, NF2, NAPA, COPB2, FKBP1A, DTD1, UBFD1, APEX1, AP3B1, PSIP1, GPX4, MRPL12, HSPG2, SRP9, HIBCH, UBE2C, SH3BGRL3, KPNA3, MYOF, TXNDC15, TRIOBP, MIA3, STX7, RAD23B, NID1, HMGB2, RAB1A, GLRX3, LPP, PDLIM5, HEXA, RTRAF, CEP170, SLK, COL4A2, UCHL1, TBCA, PPP3R1, MAP1B, TKT, PLAA, CSF1, FKBP3, CLSTN3, PYGB, CACHD1, RHO, DCXR, LUM, IRGQ, CSTF2, BCAR1, MESD, HNRNPH1, NONO, GSTP1, HTRA1, SLC38A10, MTAP, FASN, NTN4, SYNCRIP, UBE2H, PA2G4, CACYBP, SHMT2, FAM107B, TPI1, ANLN, BAG3, MTA2, EFHD2, LARP1, HSPA5, MAP3K20, EIF4A2, SLIT1, YBX1, SEPHS1, HS6ST1, LETM1, TALDO1, POLDIP2, DNAJC7, PTGES3, RPSA, NPM1, VAPA, PTPRK, EMILIN1, OLFML3, PRCP, CRKL, HDLBP, LACTB2, MRC2, BAG6, RAB5B, PGM2, ARPC1A, SF1, AAMP, CD99, STK24, SEMA3B, TXLNA, DCTN2, ZC3H15, SND1, THRAP3, NUSAP1, CHMP2B, TIGAR, CLU, TIAL1, RPLP2, PICALM, SOD2, DAZAP1, PSMD2, MAN2B2, UBE2I, PLPBP, CSTA, TADA2B, HINT1, PPP2R1A, DCUN1D1, CLEC11A, NUMA1, ATRN, PTPA, KPNA2, FABP5, EPB41L2, GDI2, SERPINB1
Column: mmc5.xlsx-Secretome-Unnamed_3
Caption: that strongly and significantly depend on GRASP55 for their secretion into the extracellular space (**Table S4**)  Table S4. List of proteins identified in the GRASP55-dependent secretome analysis, related to Figure 5

Genes (105): ATAD3A, TSLIG3A, TMF1, TMED2, PIK3C3, SEC13, ARCN1, RANGAP1, SEC23B, GOLGA2, COPG2, COG7, TM9SF3, SCFD1, SCD5, PPP2R1A, PLK1, EPRS1, EIF4E, FABP5, GOLGA5, SUMO1, GOPC, CHCHD3, ERGIC1, TMED10, COPG1, EML4, PHB1, TMEM165, ROCK2, ATP6V0C, NUP62, USO1, STOML2, PRRC1, COPA, TIMM50, DNM2, FADS1, DNAJC7, ELOB, SCD, NCAPD2, TIMM23, RPS4Y1, CEP131, ATP5F1A, GPHN, KIF11, COG5, XPO1, LPCAT1, STX5, DLAT, NCKAP1, H2AC20, OSBP, SEC16A, PHB2, RRM2, CYFIP1, NCAPH, SNRNP70, ATP5F1B, HACD3, ATP6V0D1, PRKAR2A, WDR11, AAAS, SLC25A5, DDX20, LMAN2, CCT4, GOLGB1, DYNC1LI1, EEF1B2, KTN1, CSE1L, HADHB, EXOC4, COPB1, KIAA2013, UQCRC2, RPS5, ATP5F1C, FADS2, TMEM43, COPE, ATP6V1A, SEC24D, COPB2, GLIPR2, CKAP4, GEMIN4, SEC23A, SAMM50, LMAN1, ZBTB24, NCAPG, COG1, SEC23IP, SEC31A, FKBP15, SACK1D
Column: mmc3.xlsx-Protein_list-Unnamed_4
Caption: See also Figure S6 and Tables S1, **S2**  Table S2. List of proteins used for the GO analysis and associated GO terms from the GRASP55-APEX2 proximome analysis in control-treated cells, related to Figure 4

Genes (40): TGM2, TRHDE, RAI14, ITGA3, BST1, MRC2, RRBP1, CPNE1, TGFBI, HLA-A, ITGB3, PDLIM1, PLOD2, HSPA6, AHNAK, LGALS8, HMOX1, SLC16A3, TPR, ITGB4, SEMA7A, LDLR, SLC39A10, GJA1, CALD1, DNAJA1, THY1, MYH10, CA9, MYLK, ERBIN, CADM1, CDH13, LRP1, SLC7A5, ACADVL, MPRIP, PALLD, TRIP11, BCAS3
Column: mmc8.xlsx-Protein_list-Unnamed_3
Caption: adhesion molecule binding functions (e.g., integrins, TGM2, CDH13, TGFBI, CADM1, GJA1, SEMA7A) (Figures 6B–6G; **Table S7**)  Table S7. List of proteins used for the GO analysis and associated GO terms from the surfactome analysis, related to Figure 6

Paper: PMC8382303
